Paper: PMC7929486
Source: Rummagene, which extracts columns of genes from supplementary tables. Genes are given as human symbols even where the study used another organism, and not in the table's order.

Column: cm9-134-546.nxml--Gene_symbol
Caption: The chemical structure of NGR**1**  Top ten down-regulated genes were elucidated by GSE85871TRAF3IP3SERINC2PDE6HSPOCK3SNX29FGFR1OPYBX3CCND2LCN1ALDOAP2
Genes (9): CCND2, CEP43, LCN1, PDE6H, SERINC2, SNX29, SPOCK3, TRAF3IP3, YBX3
